Paper: PMC9966736
Gene lists read by software from the paper's tables and supplementary files (Rummagene). Names were converted to human gene symbols, whatever the organism studied; row order is not kept.

Column: pharmaceutics-15-00638.nxml--Formulation
Caption: cholesterol, and DSPE-PEG2000 was dissolved in ethanol at different molar ratios, as shown in **Table 1**  Liposomal ADU-S100 formulations with varying lipid compositions and N/P ratiosF1F2F3F4F5F6F7F8F9
Genes (7): ATP5PF F2 F3 F5 F7 F8 F9
